Source: Rummagene, which extracts columns of genes from supplementary tables. Genes are given as human symbols even where the study used another organism, and not in the table's order.

Genes (19): SELL, CD4, CCR6, TIGIT, CD7, B3GAT1, CD69, CCR4, CXCR5, CCR5, CCR7, ICOS, CD27, CD8A, IL7R, CD19, CD38, TNFRSF4, CD28
Column: v1.xml-Table_II-Ab

Paper: PMC8763019
